Paper: PMC13810138
Source: Rummagene, which extracts columns of genes from supplementary tables. Genes are given as human symbols even where the study used another organism, and not in the table's order.

Column: SupplementaryFile1.pdf-66-Marker
Genes (5): CD4, CCR7, CD28, FAS, CD8A
